Paper: PMC12863946
Gene lists read by software from the paper's tables and supplementary files (Rummagene). Names were converted to human gene symbols, whatever the organism studied; row order is not kept.

Column: skaf420.nxml-Table_4-Gene
Genes (21): ACTB ALPI ANPEP ATXN1L B2M CCK EGF EGFR GAPDH IGF1 IGF1R IL10 IL17A IL22 IL6 MUC2 SI SLC5A1 TGFB1 TJP1 TLR4

Column: skaf420.nxml-Table_8-Unnamed_0
Genes (15): ALPI ANPEP ATXN1L CCK EGF EGFR IL10 IL17A IL1B IL22 IL6 SI SLC5A1 TJP1 TLR4
